Source: Rummagene, which extracts columns of genes from supplementary tables. Genes are given as human symbols even where the study used another organism, and not in the table's order.

Genes (7): CD4 CD69 CD8A FOXP3 MPO MRC1 VSIR
Column: elife-100535.nxml-Table_2-Immune_UMAP

Paper: PMC11999700
